Paper: PMC13810929
Source: Rummagene, which extracts columns of genes from supplementary tables. Genes are given as human symbols even where the study used another organism, and not in the table's order.

Column: 12917_2026_5725_MOESM2_ESM.docx-0-Gene
Genes (6): CCNA2, CCND1, GAPDH, MMP2, MMP3, PCNA
